Paper: PMC9162923
Gene lists read by software from the paper's tables and supplementary files (Rummagene). Names were converted to human gene symbols, whatever the organism studied; row order is not kept.

Column: 41375_2022_1552_MOESM1_ESM.docx-2-Genea
Caption: Whether SBS**1**  Supplementary information
Genes (192): A2M ABCA13 ABCA3 ABCC10 ACAN ADAM18 ADGRB2 ADGRG1 ADRM1 AHCTF1 AK7 AKAP9 AMOT APOB ARID1A ASPM ASXL2 ATP1A2 BASP1 C11orf68 C9orf72 CACNA2D2 CAMSAP3 CATSPER2 CCDC88B CCND2 CD101 CDH11 CEP164 CFTR CNTN5 COL16A1 COL22A1 COL5A2 COQ10B CREBBP CSF3R CSRP3 CT55 CXCR6 CYP2J2 DDX51 DDX60 DHX29 DLG5 DMRT1 DNAH9 ECM1 EML4 EPPK1 ERICH3 FAM47C FBN2 FBN3 FBXL18 FCHO1 FLG FLT3 FN1 FUS GALNT6 GDF6 GFAP GJC3 GLI3 GOLGA6L2 GPR17 HABP4 HCFC1 HEATR5A HNRNPH3 HYAL1 HYAL3 HYDIN IAH1 IDH2 IGSF21 IL20RA ING1 INTS5 JAM2 JUP KCNG2 KCNK10 KCNQ3 KIF2B KIT KRAS LHX3 LIFR LIMK2 LRIT2 LRP1B LRP2 LRRC17 LRRFIP1 MAP3K13 MEOX2 MFSD1 MIB2 MKI67 MPIG6B MROH5 MTA2 MYH3 MYH8 MYO18B MYOZ1 MYT1L NALF2 NBEAL2 NBPF9 NEXMIF NF1 NISCH NKPD1 NOC2L NPTXR NUP107 NUP188 OPN5 OR51G1 OR5P2 OR6B3 ORC1 OTUD5 PARM1 PATJ PBX3 PCDHA12 PCDHA6 PEX26 PLCH2 PMVK PNPLA3 PNPLA6 PODN PPFIBP2 PPP2R1B PRAMEF10 PROKR2 PTPN11 PYCR2 RAB3GAP2 RAD21 RBL1 RBM6 RGSL1 RHPN2 SACK1A SEMA5B SERPINA10 SERPINB5 SETBP1 SGK2 SH2D3A SHANK2 SHISA6 SLC25A3 SLC51B SLITRK3 SMARCA2 SMC3 SND1 SPG7 SPICE1 STAT3 SULT1E1 SUMF1 SYNE1 SYT12 TERT TMEM130 TMEM184C TMEM230 TRIO TRRAP TTC3 UNC45B USH2A USP10 WDR27 WDR76 WT1 ZBTB7A ZC3H3 ZFHX4 ZFPM2 ZNF217 ZNF407 ZNF646 ZSCAN21
